Paper: PMC6667121 (part 1 of 2)
Gene lists read by software from the paper's tables and supplementary files (Rummagene). Names were converted to human gene symbols, whatever the organism studied; row order is not kept.

Column: pbio.3000166.s034.xlsx-Tumat_cart_BGI-RN7SL1
Caption: then reran coverage calculations as described for Method 1 (S3 Data) and Method 2 (**S6 Data**)  As S4 Data, with only reads of length 30 nt or greater.Scoring matrix for Method 2 arranged in tabs by tissue and sequencing platform. Briefly, columns A and B are the static tissue/gene pairs generated from the CNTD Affymetrix array. Column D is the NCBI reference for each gene found on the CanFam3.1 transcriptome, column F the full gene description, and column G the derived gene name/locus (LOC) ID. Column E is the mean coverage depth of that gene after mapping. Column H is a lookup formula to assign each gene a most-related tissue from the 10 listed on CNTD. Column I is the 95th percentile value of coverage. Columns J–S are the total cumulative scores assigned to each of the 10 tissues following associated-gene/score pairing. CNTD, Canine Normal Tissue Database; nt, nucleotide.(XLSX)  Click here for additional data file
Genes (98): GSN, CHCHD6, ARHGAP5, PXN, ENPP1, CACTIN, THRAP3, RPL6, SLC25A6, RPS17, SCARA3, UBE2O, ENTREP1, SERF2, EYA3, COL7A1, ZNF507, OLIG1, CTNNB1, TLN1, CEP85L, PFKL, ARMC8, PNRC2, PLXNB2, RPL7A, TTC4, PLEC, TRMT1, EGFR, ITPR2, KRT16, AURKB, CHRM4, MYH9, HNRNPLL, FRAS1, SNRNP200, KRT79, TAB2, ZSWIM8, KRT1, AP4E1, PPP1R16A, EPB41, TRIM41, ZNF335, SELENOO, USF2, MTF2, UBE2A, CTSB, HSPA1A, NIPAL1, PSMB2, IQGAP1, VGLL4, COL5A1, CTPS1, CLNS1A, AHNAK, FLNA, EEF1D, RPS13, HPDL, DICER1, COL17A1, HSPG2, DSP, HSPA5, SLC6A6, ITPR3, ZC3H10, EMP1, RPS6, PSMA3, FAM111A, CLIP1, GLTP, CTNNA1, TTL, KRT10, PKNOX1, NFE2, PEX13, RPS25, CNOT1, CD44, GFM1, EP400, PKP1, ARMC10, TPT1, UBL7, LMLN, TEX14, SLC28A2, FAXDC2

Column: pbio.3000166.s034.xlsx-Tumat_liver_BGI-RN7SL1
Genes (1115): SDS, GBF1, MYLK, MTURN, EXOSC2, HSCB, GRAMD4, SHARPIN, SAPCD1, EIF5A, ADHFE1, OPN3, MOSPD1, VPS8, ELK3, DCX, SHROOM3, LBP, PDE3A, MRPL46, IFNAR1, ZZZ3, MRPS27, UBE2R2, KCNC2, RAVER1, IKBIP, CES1, AVIL, ZNF227, BMP2K, NUP42, KIAA0930, EFHD2, KLHDC7A, ASS1, LTBR, FGA, POLR2J, PGLYRP2, COL1A2, PRKCSH, MTCH2, FZD1, SLC28A2, YWHAH, ZMYM5, TUBB4B, CYB5R3, ZNF624, FLNA, HACD3, GADD45G, CIMIP2B, FADS2, ZNF793, PIGX, GJA9, KANK2, IL13, PRSS2, MYO7B, EIF4G2, GNA15, KIFC1, PEX13, ECHDC3, BDH2, SLMAP, PACSIN2, RILPL2, PROS1, TMEM126B, PFDN5, APLP2, ANXA6, ZNF132, PLG, GPR143, GRIA4, SERPINC1, C1R, FAM3A, ADCK2, SARAF, CARS2, GLRX, AHCY, PML, RPL24, ME2, SPAG4, ZNRF2, LRP12, TRMT2A, TIPIN, TSLIG3C, AURKB, ZBTB21, STARD3, VPS4A, MLEC, ITIH4, ZNF175, GLG1, GPHN, PLEC, FADS6, F9, CD36, BCL2L2, GBGT1, NSL1, SPX, ACO2, LIPC, CD101, SLC8B1, LTBP4, LMO3, FBXO40, ADRB1, GUF1, RPS9, SH3GL1, HNRNPL, FANCE, SLC36A4, PKHD1, METTL21A, IGF2, CLUH, TMEM242, FETUB, RPP14, FTCD, FTL, WDR7, FAM111A, COL9A2, RRS1, MYCL, ADCK1, GAK, PSPH, SCN3A, SLC22A11, UPB1, TTLL10, IFIH1, TMEM278, ITPRIP, ARL5C, ZNF655, EXD3, TBX5, HAS3, PCK1, FAM181A, DAPK3, ATP5MG, ZNF879, LYVE1, PSAP, ALDH9A1, ATP13A3, FGB, TMSB4X, HLF, KDM2A, AGT, TGM1, NDP, PCSK1, SEC61B, TBCE, CFB, QDPR, F7, GAL3ST1, S1PR1, TPM1, HJV, SERPINF2, PNRC2, SDC2, F11R, SRP72, PXN, VASH2, SPECC1L, UGT1A6, NEDD9, SLC38A3, LRRC10B, MANBA, MFAP4, PTMA, DENND2D, PCNT, ATF5, SLC6A1, JADE2, SLC25A17, RAB11FIP1, DRC4, RAB39A, LARS2, HMG20B, TUBA4A, CLU, SLC26A1, CSTF1, ANXA13, TMEM63B, CD84, B4GAT1, KLF6, FGF11, ORAI2, POR, ODF2L, QPCTL, TMT1A, ARF3, AKR1E2, F12, RPL19, SDR42E1, SPATA7, LINS1, UBE2B, GC, RWDD2B, YBX3, DUS1L, CRKL, RTN3, NT5DC1, SLC14A1, HBE1, PROX1, PKNOX1, ITIH1, ESCO1, SHLD2, RYR2, CPA1, CCDC170, MPHOSPH9, NVL, SERPIND1, G6PC1, SPATA22, SELENOV, ECHDC1, ELP6, CSDE1, HSD17B14, MED28, SYNE2, AOC3, IL6ST, MKNK2, HMGCS2, DNAJC3, LRRC45, CTC1, ANK3, CHCHD10, SPAG1, UROC1, SMTNL1, IRF2, ST6GAL1, EPPK1, RIMS3, NFIC, FAM168A, ACTG1, SH3RF1, SPAG16, IFNG, EHD2, SLC17A3, ARHGEF18, SALL1, RPL7L1, ZSCAN20, SMO, FMO3, ZFP36L2, SEBOX, ANKRD9, CLDN34, ENOPH1, CARNS1, APOA5, TENT5B, MRPL41, PEX26, RPP38, BHMT2, RPL35, LARGE1, SLC25A3, U2AF2, HECTD1, RAB23, PIGM, TRUB2, RPS7, TMED7, SRP9, STIP1, PFKP, AUTS2, PUS7L, MRPL30, BCDIN3D, DRC12, CHD2, SLCO2B1, AKAP17A, SPN, TXNIP, AIFM2, ZSCAN2, RNLS, MYC, RPS6KB2, PIGG, CATSPERQ, LRG1, MAT1A, SLC39A4, MYLK3, CAMTA2, RRP1, NDUFB4, CEP68, SORD, MIEN1, RPS8, SPINK4, CYP2J2, KRABD4, MANEA, RPS5, FDXACB1, PRSS53, PLEKHM3, HSPA5, CFLAR, MAF, KCNG1, CHST13, HSP90B1, RAB10, PRSS23, SLC4A8, SLC39A14, CYCS, TRIM41, PRELID3A, BNIP3, CPN2, RPL39, POU6F1, FAM20A, ADCY6, RORA, KDM6B, RPL10, FBXW2, PHKB, ABCA3, ANPEP, DUSP6, DGKK, SRRM2, RACK1, CBR4, LITAF, EIF4B, INHBC, DNAAF2, SVEP1, NLGN2, CRAMP1, MAPK1IP1L, SERF2, NECTIN1, DUSP1, TUBD1, LATS1, VTN, ACOX2, SDHC, TICAM1, PIGP, PROC, HJURP, PJVK, UBE2I, TREML2, FN3KRP, FAM20B, ATP5IF1, OXER1, CD14, RABAC1, MON1A, TMEM187, TRPV1, KDELR2, WNT2, TPRG1, NELL1, ANKRD34A, IGFBP1, CLPTM1, ETFDH, AASDH, RPL35A, ZBTB40, SDHAF2, HTT, TTI1, CD81, CYP4A11, DDX28, PGAP6, RRAGA, ATOSA, ZYX, BLM, ALDOA, SLC1A4, ADAR, APOA1, ALB, SERPINA1, CHIC1, FAM53B, BCAR1, HSD17B13, CHP2, TTR, TMEM61, DPH2, CASKIN1, UGP2, ZWINT, RFXAP, SGCG, ALOX15B, COG8, PRKCZ, FBLN1, ZNF774, BAZ2A, DNAH5, DARS1, C1QB, LIMK1, TPK1, OCIAD2, PPP1R15B, IGFALS, UNC13B, FBXO16, RCL1, TMEM254, HEXIM1, CALD1, ZBED8L, PGPEP1, OIP5, ADCY10, ARHGAP28, MCFD2, ACADL, ZNF667, MTX3, CHDH, CFAP53, IL1R1, POU3F2, TMED3, ACTB, BCAP29, NDUFB1, ADM5, HADH, CALCOCO2, SREBF2, PABPN1L, LMLN, NTRK2, KCNG4, L2HGDH, AGBL5, TMEM140, HSPA1A, HELQ, B2M, GLT6D1, CDC42EP1, CES2, QPCT, RPAP2, PDHA1, RDX, FANCF, FADD, ERGIC1, NRBP2, HNRNPUL2, HSD11B1, AUNIP, DSCC1, NCOR2, DMGDH, MALSU1, ATP2A2, AMN, COPE, RHAG, PRMT6, MARCKS, HOGA1, GLIS2, RBM41, LEMD3, IRS2, COL8A2, THOC7, PEX1, HPCAL4, CAPN1, TNXB, ZNF366, MICAL2, TAT, PNRC1, RPL3L, PHYHIP, SOD2, RPL13, RPLP2, LRRC31, RPS4X, GAL3ST3, ABCD4, AHSG, TTL, ACSM5, RPP30, TOB1, OCA2, RBMX2, KLRK1, SLA, ZDHHC22, LRRC2, SNU13, CHRM2, LARP1, TSPAN32, MAPK8, HNRNPD, SNRPG, DNAI3, B4GALT1, ALAS1, POP7, SMIM15, UEVLD, TMEM107, IHO1, PRRC2A, CYP2A13, CHCHD2, RHBDL3, SAMD4A, WIPF2, COL5A2, CALHM6, LTO1, IGFBP7, CHKA, CLXN, SPO11, ITIH2, IDUA, KLHL31, MCTP2, LRP1, CCDC148, TAGLN2, NRG1, CTRB2, PLEKHA7, BNIP2, MAFG, FLT3LG, AMACR, XAF1, SOX4, PREX2, VAPB, SON, GCGR, CEBPG, RPS15A, ENTPD7, C1S, NPC1L1, SOX5, POLR2K, GTPBP8, MECOM, LSM10, EYA3, SLC10A1, MIOX, MIDN, GPRC5B, HABP2, CDK5RAP1, WBP11, S100A4, SRSF11, GEMIN7, LGALS9, GALM, EFCAB3, ZNF785, RPS18, KCNK10, F13B, LIX1L, ACOT13, CHST3, APOC2, CRLS1, SCN5A, C5, RBP4, LHCGR, ZNF699, OAS1, ABCC6, IL6R, MX1, CYFIP1, DES, N4BP2, PANX3, TMEM101, GPX1, EMB, IGSF23, ZFHX3, BATF2, A1BG, SERPINA3, APOBEC4, ALPK1, DDOST, RSAD1, GFM1, ACSL5, ZNF789, SLC8A2, FAH, SNRPD3, HS3ST3B1, GAS1, TLR7, MED23, SIAE, AFF1, RPL8, ROCK2, IKZF1, TMEM47, INPP5K, ORAI1, RPLP0, DYDC1, LPAR5, CARF, SGSM3, HPX, TRIM65, MBP, NOL12, ATG2B, KIAA1191, ATP1A1, FHIP1A, CACFD1, SREK1IP1, EPB41, NEMP2, STRIP2, PCK2, TJP1, ZFP62, SLC5A6, SPATS2L, FARP1, PRKAA1, SPIDR, MGLL, COL18A1, INPP4B, NPHS2, SLC46A3, AMER2, PAH, KLF3, ZBTB3, ST8SIA5, UBB, CDCA4, CEL, TSEN2, KCNE3, CHAF1B, PLIN2, TRMT10B, ZFP14, AKT3, XRCC2, KPNB1, NPTX1, DYRK3, GCNT4, MTERF3, POLR2D, MED25, RPS2, GANAB, NPR2, CA6, ETAA1, DEPTOR, ATP2A3, IL17RA, CASP8, ASMTL, ZBTB5, ENO1, KMT2D, TSKU, GLO1, IL12RB2, TYK2, KLHL8, MAPK14, NUCB1, RPS27A, DDB2, LGALS8, NFIB, ZNF605, EEIG1, HGFAC, BCL2A1, SLC25A51, ENO2, PTX4, PARK7, RAPH1, EEF2, CACNA1D, PDP2, RGS9BP, APOE, LDLR, KNG1, TMED10, ATF1, ADI1, KRT8, GLI4, NIBAN1, BAHCC1, P4HB, SDC1, RPL3, PTDSS2, RBM4B, TMOD2, ACACB, FBP1, TUT4, ZNF529, CDC42BPG, OAF, IGFBP2, TBCD, BAD, CTSC, UBE2J2, SELENBP1, PNPLA2, TENT5D, PDIA3, GINS4, C7, SEC24A, HIP1, CREG1, CALR, NOL6, MGAT4A, SCIMP, SLC41A2, TNFRSF6B, ABCD2, FAM185A, EEF1G, CERK, PARP4, ZFP90, RDH16, EIF1, NR2F6, CFL1, LRRTM1, STOX1, MGAT5, MCM10, HMGCS1, SLC25A19, SLC5A9, FGG, TEX14, CDC34, PPIL3, KRABD3, SYCE2, HSD17B3, YIPF6, IGFBP4, ABCB8, GTF3C6, EIF4G1, ALDH2, PTBP1, MIMS2, CTNND1, RNF213, PIGK, ALDH4A1, STARD4, DCTN4, GPT, TTC16, HPN, SNX16, PDCD2, BSG, FTH1, HPD, POP4, APOA4, PYROXD1, BHMT, TRPC4, ACADS, RPS20, ATG4B, HOXB8, PTCD3, ENTPD8, C3, ATRN, MFSD8, BTF3, CDH8, TMEM170B, BTG1, GLUD1, SRD5A1, C9, HSPB1, CDH10, EFCAB8, GPATCH11, FN1, TRAPPC13, FIGNL1, SMUG1, CHRND, SMAD2, ZFP41, DUSP28, SDR9C7, SLC25A10, SPRED3, CASP9, COL6A2, TXNDC5, TP53I13, DNAH3, PMS1, OTUD7B, AMBP, ABCA1, TMEM79, HHEX, G2E3, RNASEL, RPL36, DPYD, CLEC5A, TBX3, HPDL, ERICH5, IRGQ, CEBPA, PPIF, SLC35E3, RNMT, RNF207, EMC10, MASP1, NSDHL, LONP2, GSAP, GK, EPAS1, JPH3, BIRC3, ZNF697, METTL22, PBDC1, RPS6, STARD10, WBP1, LMBR1, SH2B1, ZNF507, FOXRED1, COL4A4, YDJC, RPL26, BICRA, NIF3L1, AQP3, F2, NDUFB5, CYP2C18, NEU2, GPATCH1, ANKRD66, DST, ALDH8A1, CYP2E1, CHMP4C, SLC10A3, FLNC, ADPRM, PPP2CB, SPINT1, DCTN1, LRRC27, CNNM3, IFI30, MATN3, TMEM253, FRG1, FAXDC2, COL6A3, PTGR2, ZNF318, TST, SLC25A47, ERC1, TDP2, CCN2, SDE2, RABGAP1L, FGF1, RPS13, IL34, TMEM167A, CYC1, PLAAT4, MX2, ZBTB25, HARBI1, GUSB, PFAS, SRR, EMP2, LRRCC1, ALDOB, RPL29, AKAP5, TM4SF4, SAR1B, C2, MTMR1, COPA, RERG, METTL18, ASIP, ST3GAL1, APELA, ZGPAT, TGIF1, APOC3, GRHPR, GTPBP3, HPCA, COXFA4, PSMB1, CMYA5, WDR82, IRF6, DPY19L3, CFAP144, FBXO25, SLC7A2, DNAJC12, SELENOT, PLXNA4, NHLRC3, CDCP1, ANP32E, AICDA, ATXN1L, HYI, UBA52, SSR1, SNX3, INPP1, ADAMDEC1, SLC25A42, TIPE1, FUT9, MAF1, IL36G, DSP, SDHB, GLE1, CIC, RPS27, RPS23, RAMP1, GAPDH, UBE2A, UFM1, EBF1, F10, DDR1, SEC11C, MST1R, PCNX3, CMTM7, MDM4, TXNDC16, ADIPOQ, TSPAN14, ZC3H10, DMAC1, NACA, ACTL7A, EEF1A1, LDB2, SERTAD3, TRPC5, FUCA2, VGLL4, CPSF6, GATD1, VEGFA, EIF3B, EARS2, MOB1A, CD5, MTFP1, RRBP1, MATCAP1, ART3, MTR, STARD9, ATP5F1D, GSTK1, MMS19, CEP120, WBP1L, CFH, RUFY3, TRIM11, RAB3C, SP110, AMDHD2, APOH, ARMC8, AGK, KANSL1L, FGF21, TOMM20, INSL6, DHRS4, PXMP4, ITPRID1, PLOD1

Column: pbio.3000166.s034.xlsx-Tumat_muscle_BGI-RN7SL1
Genes (235): SLC36A4, LMLN, DSCC1, UPB1, ERICH5, TEP1, FLT3LG, MAGI1, SAPCD1, NIBAN1, CEP85L, PFKL, TXNDC16, CIC, FYCO1, RPAP2, EPN3, ZSWIM5, COL4A4, KLF11, ZNF793, COPA, TUBD1, COL5A2, ACP3, OIP5, THOC7, NSL1, LTA, KDM4A, UBR4, MX2, KIFC3, FAM120B, NVL, AKT3, HSPA1A, DUSP11, CKAP4, RPS27A, PGPEP1, WDR82, DPH6, GPKOW, C7, ADGRL1, COG8, INPP5K, TLR7, GTPBP8, KLHL8, GLE1, PLXNB3, RPS8, DMAC1, LYVE1, COL2A1, GTPBP3, GNE, SPATA22, LRP12, MEGF8, TTL, EVX1, MED28, MATN3, ZDHHC1, PARP15, GPI, CSDC2, ZBTB7B, FANCF, ACKR3, KIAA0753, HPDL, TEX14, COL5A1, AURKB, G6PC1, COL1A1, MAPK1IP1L, PNRC2, GTF3C6, TTI2, FAM185A, WDR73, FADS2, PFAS, CFAP53, ZC3H7B, GDPD4, ANKH, NRG2, FAM78A, EARS2, ADIPOQ, ZFP14, BCDIN3D, WBP1, ARHGAP45, MYH11, MTR, CDS2, DNAH9, MED23, KCNS2, IKBIP, AMDHD2, SLC6A8, TRMT10B, ACVRL1, CALHM6, CES2, SLC28A2, SCIMP, METTL18, PXN, ART3, EYA4, DSP, TPM4, ANKRD11, PKNOX1, SOD2, PCYOX1, PLEKHH2, ABL1, SDHAF2, KAT6B, GCNT4, POP7, AMER2, MCFD2, WDFY1, ACOX2, C1QBP, SELENOV, SLC46A3, AMACR, POP4, TIPIN, UBE2A, GFM1, ENTPD4, ZNF704, TAX1BP3, MYLK3, ATG3, FZD8, SEZ6, ANKRD66, MAP3K9, IVD, ZNF664, TRIM41, CKAP2, NRK, CHAF1B, EIF5A, TMOD4, GRM3, ZNF774, BTBD7, PPIL3, SIAE, INTS1, NEDD9, ETNK1, SLC16A3, MTERF3, TRAPPC13, COL1A2, ACAP3, PABPN1L, MGAT4A, SPIDR, CA14, LTO1, ZWINT, RPS2, POLR2K, METTL22, MDM4, SMIM15, ZNF605, AKT1, ZNF132, NEMP2, ACTA1, LATS1, RABAC1, CST6, ATG16L2, ZNF507, FUT9, GUF1, SPNS2, MACF1, INO80D, ECSCR, NAV1, HOXD11, ASIP, RPL3L, ZFHX4, SMIM3, TTN, TAF1D, TMEM170B, TIPE1, SRSF1, KCNA4, NHLRC3, FRG1, LRRC2, SEBOX, SPINT1, MTX3, DNAH5, PIGG, IRF6, EBF2, HMBOX1, PEX13, HDGF, HJV, KIAA0930, MALSU1, AMBP, RPP14, AGBL5, BCL6, SYNE2, RBM48, ZC3H10

Column: pbio.3000166.s034.xlsx-Skin1_HS-RN7SL1
Genes (2076): TTC3, ACAP3, CDYL, PIGP, LMOD2, IRF2BP2, VPS13D, URM1, ACP3, THOC7, LIMA1, ARHGAP4, HSPA2, PRRC2C, INTS1, SYNPO, MASP1, DDX21, ZNF697, TMEM221, CPSF2, MAF, SLC25A29, MGAT4A, IZUMO1, UBE2R2, FRRS1, GEMIN7, TSLIG3C, POLR2D, HAUS2, NUMA1, KLRG2, SLC22A16, HSD17B3, RPLP0, HIPK3, CYTH1, PLEKHM2, LEF1, SLC10A3, EMC10, HARBI1, KRT7, ANKRD35, ULK1, MAP7D1, RPS5, AMT, CAPN2, CDK14, RGS3, ITPRID1, MINDY1, SLC6A18, METRNL, UBC, KREMEN1, PTPA, OBSCN, MBD3, NAPRT, ABCG1, SNRPD1, ABCB8, TIPE1, DUSP1, RBFOX1, CATSPERQ, DLX2, RYR1, GALR1, TRIO, FBXO32, HIPK2, PTPN13, LMLN, PGPEP1, CCNY, RPL30, UBE2A, NOL7, GATA3, ZBTB4, MAN1C1, PLPP7, SPATA22, YBX3, ZBTB37, MYPN, MATN4, SNRNP200, RPSA, WIPI2, SMG1, PRKCI, KIAA0513, H3-3B, ARHGAP26, SYNCRIP, SPARC, RBBP8, ABCA2, IL34, PKM, RPL10A, MTCH2, PPM1A, LASP1, WWTR1, ZNF410, KRTAP24-1, NFKBIZ, GAA, PROM2, SRP9, CCDC66, HJV, SYNPO2L, PAPPA, N4BP2, SORBS1, CFLAR, DCST2, SAP18, EEF1D, ATP12A, HOXD11, PLXNB1, BYSL, TEX9, NIBAN2, FGF11, SUGP2, INPP4B, MVK, MTR, STARD10, WDR18, EBF1, ZNF469, ROBO2, MED23, PLCB3, MAP2K5, SVIL, OPLAH, PEX26, FBXO38, ARHGEF26, COL1A2, FITM2, CTH, CEP85L, L3MBTL2, TUBB4B, TUBB3, RANBP2, NPHP3, CTNNB1, SERPINH1, LRRC15, TFIP11, KCTD16, ZFR, ABCD2, TRIP4, PTBP3, HNRNPU, PDZD8, COL5A2, FDXACB1, ARHGAP25, ZHX3, NFE2L1, MB, GFRA2, EPS15L1, ADGRG1, RPS27, EHD2, KRTAP11-1, PWP2, SLC8A2, ADAM33, ARL6, TBCB, FAM193A, ATN1, TPD52, CHST13, RNF41, AASDH, ERO1A, PXDN, TSC22D3, NPAT, RERG, MSL3, SRRM1, PRPF8, SHARPIN, FKBP9, TESPA1, FOXO3, TTI2, ACP7, ZBTB40, PTPN11, ATF6B, CSTF1, CHRNB1, POLRMT, EHBP1, KIF6, CES2, CHMP4C, TMEM87A, TP53INP2, GTPBP4, ATP5F1D, GRHL1, IRX3, CNTRL, ATRX, MAP3K6, EDF1, ZGPAT, ADCK2, APP, KDM5C, AKT3, STON1, GCNT4, LETM1, WNT7B, CHD2, HRG, CYP1B1, CCDC137, DVL3, UNC45A, ABHD5, BAZ2B, FOXK2, B4GALT5, TXNDC17, DHX36, S100A14, DEK, HDLBP, SULF2, TMPRSS9, VARS1, LY6E, DOCK10, DDHD1, COL22A1, TBL1X, PRRX1, ZNF517, MSMO1, HSP90B1, USP4, BTNL2, KRT32, RTN3, ACTA2, GAS1, EIF2AK4, HSPH1, RPL3L, TRAPPC10, FRMD6, MAFG, KRT39, CHRM3, LDOC1, ARHGEF12, TFAP2C, TOMM5, ARIH2, COBL, LY6D, MOB1A, GJA9, ACOX2, PKN3, MYL11, RNF213, AIF1L, ARHGEF40, LDLR, BRD4, MFSD8, ARID1A, RIN1, GK5, TMEM242, LAMA2, SPAG1, EPS8, EEF1G, UBE2D3, NAV3, CREBZF, THRA, QPCTL, KHK, SLC39A5, CYP3A4, CCDC142, ETV3, BCL11B, VIM, ZBED1, AURKB, DAPK3, TNKS2, KAT2A, RABGAP1L, SREBF2, CDC25B, YY1, DBN1, SFMBT1, EFS, PLXNB2, EHMT1, SCARA5, STYX, SOX9, RANBP1, PPP2R3B, AXDND1, LMOD1, SPG21, ZNF641, EZH2, ARL6IP4, SNTB1, NCS1, ZFP14, SRRT, PNPLA3, WDTC1, BLTP3B, JDP2, CLDN34, NOL6, COL6A2, SLC7A10, CASC3, DACT2, PIR, BGLAP, WDR5B, ASPRV1, ZNF219, MEGF6, RNF139, WDR72, USO1, DMKN, NCOR2, ERN1, RPL7A, SELENOT, FUT9, DNAJC12, RAB11FIP3, TLR7, ASIP, COL3A1, NUDCD3, CALR, USP7, SPATA1, KLF4, PRDM1, TAF1, MARK4, DNASE1L3, RSAD1, CCDC57, PAQR7, KLHL3, DDR1, NELFB, THSD7A, CD5, CNN2, MED4, TBCE, NRBF2, ACVR1, NEDD9, RGMA, NEURL3, SLC35E3, SPRY4, ZBTB21, DEPTOR, PNKD, SOD3, EPG5, DEPDC7, SUN1, EIF2AK3, SFXN1, ZSCAN2, EXOC3, RBCK1, ARHGAP28, OLFML2B, LYVE1, IQSEC3, PRPF38B, OIP5, CMTM7, XRCC2, CDK5RAP1, ANKS1A, NPTX1, SOX4, YTHDC1, PDE4A, NCOA2, SRSF2, IFNAR1, MTRF1, PLEKHM3, ACTR2, SIK1, HECTD4, PRR14, ATP2A2, FAM222B, CALD1, SLC39A8, WDR82, UBALD1, RB1CC1, COL17A1, DBT, SAXO2, TCAP, MYBBP1A, HBP1, ZNF521, TRPV1, ADM5, CRYBG3, XPO7, LAMTOR1, BSG, RPS2, SIPA1L3, VAV1, CHMP2B, GNG4, WDFY1, COL18A1, ADH5, LZTS1, TMEM154, NDRG1, ZNF699, KRT5, PTPRG, BRF1, PAXBP1, NPHS2, EBF2, MPHOSPH9, NDFIP1, PITPNA, MYH7, ZFC3H1, LATS1, STIP1, CTTN, MLF1, ZNF783, RALBP1, DNAH3, TMEM132D, OXER1, TM9SF3, ZRANB2, KIF1B, MTHFD1L, NOTCH2, PXMP4, TAGLN, NIPAL2, ARID3A, FOXI3, SLC19A3, MSX2, RNF151, RIMS3, ANP32A, AHCTF1, KLF5, TMEM278, PURB, TMEM39B, TADA2A, TRMT10B, GUF1, SYNE2, EVPL, KDM2B, NR4A1, EVX1, MTMR3, CAMSAP3, PNPLA5, KARS1, SLC6A8, BRD3, GUCA1A, VASH2, GAN, LHFPL6, VPS26B, PGLYRP2, SCARB2, NFIC, SF3B2, NAV1, PATE3, DENND6A, JAG1, ZNF512B, PKD2, ZSCAN25, AXIN2, UNC13B, GMCL1, ACSM5, BICDL2, CAMSAP2, CTNNA1, GALNT10, STOX1, SPOPL, HNRNPK, PSMD2, DYRK2, MAPK1IP1L, IL17RB, ACLY, LRRC2, CARS2, METTL25B, ZNF507, SNAPIN, ZMIZ2, ANKRD11, RFXAP, AADACL4, OSBPL1A, DDX5, PHF2, RGS11, TIA1, ZBTB24, IL17RA, DDX24, LIX1L, RBBP6, PUS7L, NSUN2, RPL32, LIMD1, COL11A1, GFM1, RNF14, ZNF660, KRT33A, F3, GPR83, CTSZ, UBXN4, SPINK5, S100A4, ABLIM3, MTX3, BBC3, ERC1, IRAK1, KCNK6, CXXC5, LUC7L, LARP1B, ARID5B, ZNF283, EXO1, SETD2, AGAP1, LUC7L3, TENM4, POP4, HERPUD1, CASP9, EP400, TRPV2, SMCHD1, PIGM, KCNN4, FASN, FLNC, UBQLN1, AGBL5, HPDL, PPP1R13B, GTF3C6, KIAA1549, SFPQ, ZNF324, DES, AXL, SACK1G, CEBPB, MCTP2, TGOLN2, NUDC, ELOVL6, MRFAP1, RIC8B, XRCC3, PTBP1, PBDC1, ECE1, POP7, ADIPOQ, RHAG, ARHGEF10, CEP131, DCTN1, LIFR, CASZ1, NINL, PCGF3, PPP2R5C, NXF3, IRX5, UBE4B, DET1, ADCY10, ARHGEF17, CHD3, TCHH, MTUS1, RPP38, P4HB, GRB2, EPB41L5, DNAJB12, TMEM200B, RAB8B, RUFY4, P3H3, HPSE2, PRKAR2A, GTPBP8, PVR, KDM3A, IFNG, SSU72, DRC4, MX2, ZMYM5, KRT38, SART3, CCNH, TUBD1, EWSR1, SEMA3B, TMEM237, STK36, HDAC9, TXLNA, ZFAND2A, TNFAIP3, NFKB2, PLPP3, TATDN2, MNX1, PPIF, CAST, ADAMTS8, VEGFA, ADRM1, SLC8B1, MYL6, ZBP1, ACTL7A, RALGAPA1, DDX41, AFDN, MKX, PRRC2A, RNF207, RNF169, MAP3K2, DSCC1, RREB1, HDAC7, RPL22, SCYL3, EIF3B, KIAA0930, KLHDC10, INPP5K, ALOXE3, CREB1, ATP5IF1, MAGI1, CRCP, PIEZO1, DDX27, SPTBN4, ESR1, FUOM, TLK2, PRKCG, AMACR, HNRNPUL2, C5AR1, ZNF212, MORN3, CELSR1, PPP6R3, CSPG4, EPHA1, HEXB, NPC1, JPT1, KMT2A, IFIH1, COL12A1, ZBTB25, B3GALT2, MDM4, TMEM170A, FNDC3A, DUSP28, SALL2, TSPAN14, NR2C1, MAP4K4, PIK3CB, CABLES1, SGPP1, NSRP1, ZRSR2, DLGAP4, HEG1, SDHC, RAB11FIP4, TSPAN11, DCX, PHLDB1, MGME1, NOC2L, TRIM72, PPP2R5B, RNPEPL1, EFHD1, TXNDC11, GOLIM4, FNIP2, BIRC3, FZD1, BCDIN3D, KRABD4, KIAA1671, TPM3, PERP, DNA2, FNDC1, SMARCA2, EPB41L2, ACADL, RGS9BP, LRWD1, GPR26, FGFR2, PTPRT, DDX10, MACF1, CCNI, WASL, DDX17, ATP13A2, SLC25A6, FKBP8, RPAP2, MARK2, AHNAK2, AP2B1, TRIM28, ALS2, TBK1, SUPV3L1, TECPR1, DNAH10, CARMIL1, BCORL1, ERICH5, YOD1, SYBU, GADD45A, PARP15, EARS2, WIZ, RPS7, LYG1, FYN, FGD6, PSPC1, NIBAN1, IRF2BPL, IRGQ, DNAJC13, LRPAP1, TBCD, TRIM66, PCNX4, STARD9, EPPK1, SIRT2, OCIAD2, ITPRIPL2, RPF1, TMEM170B, TMEM74, PSMC5, UTP18, ASL, SELENOV, NFIX, MAPK7, KIAA0319L, MYO1E, H2AC19, ZNF239, AMER2, KRT14, AP1G2, AP1M2, GAL3ST3, SNW1, PLEKHH1, COL7A1, GSR, FMO3, KDM4A, MNMIP1, ZNF385A, NOTCH1, ADAMTS15, ACTN1, NSMF, GALNT18, AKIP1, PRORP, COL27A1, SLC3A2, KLF12, TPM4, OTUD5, C7, KDM1A, NOL12, CTTNBP2NL, TRIM29, NSDHL, PKP1, ARL5C, NTRK2, VARS2, CCDC88B, CTTNBP2, SLC30A7, TRIM56, KRT10, GPR171, BHLHA15, PTMA, TLN2, PDP2, AUTS2, FAM184A, ZFYVE1, JCAD, TMEM43, LRP1, KAT6B, ZNF793, PDZD2, RPS19, ATG4B, FAM25A, COLEC12, ZCCHC14, RPLP2, ARHGEF11, CCDC85C, HAGH, MED28, C2CD3, USP2, UBN2, GSN, ANAPC7, IGFBP4, SRSF5, TRAM2, CLIC4, SLC5A9, PTPRN2, PRDX3, CLPB, CAVIN3, PDHB, EXOSC2, SERTAD2, XPO4, MYO5B, UHMK1, ACHE, APPBP2, WDFY2, ZNF787, VSIG10, DEXI, NT5DC1, TSC2, ZNF608, GALM, SNRPA, THY1, PLXNA1, NCKIPSD, EMB, FABP4, DNAJA3, SLC20A2, DIDO1, GTF2A2, TEX2, ABL2, NOTCH3, SLC25A51, TMEM98, CPSF7, MAN2A2, KLHL14, ACTA1, MOSPD1, LPO, ZNF605, TMCC3, PPP1R15A, ADHFE1, VSIG2, LRRC45, PABPC1, SLC35E4, PRPF6, GART, PRDM10, ZNF800, SASH1, PPP4R3B, TCEAL4, DERL3, OTUD3, ORC3, XAF1, CANX, KCNG3, MIER2, LRP12, BHMT, ARHGEF7, IL23A, TLR5, PLCG1, MPRIP, INVS, MGRN1, ARFGAP1, OSBP, RGS20, PARN, PABPN1, FRYL, ARFGEF2, ANKRD17, SP6, ADGRE1, RHBDD1, TMEM9, TRAK2, PTMS, DEAF1, ELF5, IKZF1, VWA1, MFN2, UBXN1, DRC12, CSNK1A1, IDS, PER2, ACTL7B, DHX37, CKM, PPL, MEF2D, LTC4S, KMT2C, TACC2, CLXN, CDC20, TRPV5, GFOD1, CELF1, ZNF227, TOP1, PPFIA4, ERAP1, MST1R, CACNA1G, ZNF565, NRAP, WDR1, CLEC5A, GLT8D1, GPAT2, MRPL10, PLEC, MRPS27, TSHZ2, FAM107B, CARD6, PTP4A2, REEP4, NECTIN4, EVX2, FLNA, EIF3A, LPAR5, ITPR3, CD82, LAD1, CSNK1D, REEP5, DNAJB7, TMEM167A, HMCN1, SPTAN1, INTS3, CERK, HOMER2, TCF4, JUP, SRRM2, RNF40, UPB1, RMDN1, DNAH5, IL36G, TSEN2, TNFRSF21, BTRC, MGLL, RETREG2, MCFD2, ANXA2, PCGF6, KRT15, TPRG1, MLF2, LGALS7B, GLO1, TNS1, SPAG4, ARPIN, FBXO25, GDA, PXN, NUP50, FOXRED2, HMGCS1, MTCL2, PDIA4, TRIM47, FNBP4, DSP, ECHDC1, MYLK3, RPL7, APOE, TOB1, F12, PANK2, AKAP9, ZMAT4, POPDC1, RPP14, TFAP2A, DGCR2, ATP5MC3, NRP2, SOD2, MTCL1, RPS8, PPT2, NELL1, ASAP2, CNP, SDR9C7, ARHGAP33, ARHGAP5, ADIPOR1, RPS18, NEDD8, IDNK, SIAE, ATRN, TMEM70, PKD1L3, TXNIP, KMT2D, DPAGT1, CCDC8, ST6GAL1, POLR2K, RALGAPB, DARS1, SH2D2A, MTA2, SSBP4, GPR173, STAT3, ZNF513, ATG9B, UBE2O, SACK1F, RPS20, ZDHHC9, FAM181A, GTPBP6, LRRC47, IER5L, PTDSS2, MIDN, GNE, HEPHL1, MN1, RAPGEF3, CRYBG2, PARP4, CLEC11A, PCNX1, MIEF1, BAIAP2, AEBP1, TNPO2, LNX1, NAIF1, SUDS3, ARHGAP23, CD44, LRRC31, SYNE1, TMEM50A, CXCL14, SMARCD2, DDX28, CYP2C18, NEU2, SMUG1, OSBPL5, YPEL5, CHST3, NDUFB5, CDKN2AIP, POMK, GLUD1, AMOT, NIPAL3, CREBBP, SOX13, CHP2, PTK6, PNPO, TGIF1, TANGO2, B4GALNT3, NBEAL2, BPGM, EXOC4, EEF2K, PTTG1IP, HIVEP2, CDSN, SPIDR, ASCL1, LMX1A, ZNF664, PI4K2A, ERRFI1, ACTN2, ARL4A, PAK4, LRRC56, SLCO5A1, ZSCAN20, ARHGEF15, NUCB1, IGSF23, KDM6B, ZNF318, ABCC5, ZNF785, PIGK, RUFY2, HNRNPLL, AARS2, MBLAC2, EBPL, F9, PMM1, TRIM41, TMCC1, SEBOX, ARSL, ANXA11, P3H2, UBTD2, CD109, WDR81, RPS14, MYH3, SECISBP2L, PEX13, ZNF652, ZNF529, SIMC1, FIGN, ANO8, TENM3, DMAC1, CHAC1, SFN, RNASEL, SLC30A10, TNNT1, TLN1, MAMSTR, RPL9, INPP5B, PJVK, SPTBN2, ADGRG6, LMCD1, NUCLEOLIN, FAM20A, BRD2, IL12RB2, TNFRSF1A, BARX2, PKP4, AHNAK, MCM3AP, LTBP4, ABHD13, PEX1, ZC3H11A, LAMP1, LARP1, SRP54, PHLPP2, PKNOX1, GABARAPL2, USP6NL, SNRNP48, SPINT1, GOLGA3, ATG16L2, PECAM1, LRP6, SNX29, KRT16, HR, CLUH, PHF21A, PTPRF, PCBP4, PRKCH, LAMA5, TANK, SEMA3A, NUAK1, KCNG1, FBXL19, RNF126, ZBTB16, RPP30, SNX3, TSPAN32, DENND1C, RAPGEF6, CFDP1, CDC42EP4, LRATD1, PHLDB2, LSP1, CAMTA2, USF1, KLRK1, ZNF789, PYROXD1, PRELID3A, TMX1, EIF4G2, ECHDC3, RIN3, KIF1C, ZSCAN22, WNT4, APELA, NEMP2, SDHAF2, RBM25, PDGFRB, RSKR, HELQ, ZCCHC8, TUFT1, MITF, COL1A1, FOSL2, NALF2, RPS3, CSDE1, BTBD7, NSL1, CACNB4, VPS45, RPS15A, PNRC2, MED22, AGTPBP1, NRIP1, DMPK, FAM111A, TMEM259, SEC14L1, KALRN, LENG8, MBTPS2, UIMC1, GLRX5, NAA30, CELF2, S100A13, AP1B1, PTCD3, EMILIN1, QPCT, CDCA4, RSBN1L, TAF1A, GPATCH1, SLC38A4, KCNMB2, NEB, ZNF775, CNOT10, ARGLU1, ZNF554, ART1, DSC2, LPIN3, KRABD3, ACTR1A, GPR108, ECSCR, DIS3L2, RGL1, RHOB, VGLL4, SPECC1, TMEM108, KDELR1, SLC40A1, MAOB, SDC1, AVIL, RCOR3, TMEM107, STAU1, MORN5, CBARP, CADPS2, MANBA, PRKN, EIF6, CDHR1, CDH8, KRT17, ITPKB, EIF4G1, CCDC170, LAMB2, EXD3, LMNA, CLTA, HDHD2, MYLK, PKD1, EPHB3, IFFO2, GORASP1, FCGBP, NVL, KIAA0753, FBXO43, RAB11FIP1, GNAT2, PFAS, RASEF, PARD6G, DYSF, CIMIP2B, HOXC6, BCCIP, ARPC4, SLC46A3, RNF31, TTLL4, PDIA5, MAPK8, TOP3B, ZNF774, IGFBP3, ZFP36L2, TTN, FAM185A, EHBP1L1, KIAA1217, GTPBP2, DNM1, BCL9L, PI4KA, DYNC2I1, HNRNPUL1, FITM1, DPH2, ZNF624, PLK3, TIMM17A, CASP8, SLC29A1, CHAF1B, CFAP97, DIAPH1, NAA50, SBF1, CHD4, EIF1, TMBIM4, SUV39H1, TMED7, KLHL31, ATOH7, PDE4D, G6PC1, RPS27A, ACTB, GJA4, CDKN1B, AP2M1, NECTIN1, SLC4A1AP, CEP120, LUC7L2, LYSMD2, PDCD6IP, SNRNP70, SBDS, YWHAG, CAPN12, ATL2, WNK1, RHOA, CAPNS1, RPS9, TP53RK, SNX19, KLF6, PPP1CC, ATP13A1, PPP1R2, SMAD2, ZNF397, TNK1, DUS2, AKAP17A, DHRS7, KLC1, URB1, FTL, FAM199X, ACBD3, LRRC27, C2CD2, RHEB, GBE1, PPP1R37, ASCC3, NFATC1, WNT9A, ADORA2A, SLC38A1, VAPB, CYFIP1, PRUNE2, IK, RXRB, GDF11, DVL1, ACKR2, MAU2, TLNRD1, CREB3L4, CRTAP, YWHAH, EVA1B, FUCA1, CCDC9, VPS37C, ANKRD9, INSIG1, GNB1, PANX3, SPINK4, WIPI1, TPM1, MSL2, VPS4A, MAST2, PSMD6, CEP250, NOS3, ZNF189, ZRANB1, DCAKD, GBGT1, LRATD2, SACK1D, CARD10, TRPC5, DNAJA1, PPARA, RC3H1, TMEM134, SLC2A4RG, RAB23, SIAH2, NIF3L1, TRPV3, NAPA, UBAP1, CD99, CHMP4B, PPIL3, ACOT13, FLG, IRX2, CEP68, CCM2L, TIPE3, UBE3B, FADD, BAZ2A, CBX7, SET, RRP36, STK25, COG5, MARCKS, RPL24, FLOT1, BLM, TRIP10, PEG3, RAB3B, ZNF132, NHLRC3, METTL22, DYNC1H1, CCDC92, BIN3, CGNL1, GPN3, METAP2, ZWINT, FLVCR2, XIAP, DNM2, FKBP5, RAB1B, PARP6, SPN, CELSR2, SURF6, CUL2, RTF1, PITX2, TFEB, KDM2A, SH2B1, KLHL15, AKAP13, DCBLD1, NDE1, PEAR1, AKAP12, EIF5B, WDR90, PPP1R15B, CAMSAP1, PPIB, FST, PHTF2, CCDC102B, SLC46A2, RDH13, TIPIN, STRADB, MYO18B, MMP14, CCNYL1, HSPB6, ZDHHC3, WNT5A, CLEC16A, AP1AR, CNPPD1, KRT80, UBR1, SMOC2, GAREM2, RTN4, PDK2, RORA, FMNL3, KCNK2, COXFA4, TSPAN17, NHERF2, SGCG, LRP2, TINAGL1, TNNI1, LEPR, KLHL24, SLN, ADCY4, RAPGEF5, ATP11A, RALY, TRIB1, SLC38A10, ANKRD13C, RYR2, CDCP1, DOK4, FOSB, DUSP14, PHF14, ZDHHC8, ATP8B1, FEM1B, VWA8, PRR14L, SIK3, HNMT, ART3, SARAF, MUC17, CFD, RHOC, GIMAP8, DOHH, NAP1L4, ITGA7, CRYGN, CADM2, PENK, HMGCS2, PPIL2, TGFBR3, TXK, DDX46, MXD1, EEF2, AAMP, CCDC61, TPM2, ARFGAP2, FOXN3, PCK2, SLC41A2, ZC3H7B, BBS12, SHE, COL6A1, MTA3, ZC3HAV1, TPT1, GLCCI1, ZNF114, COL4A4, UEVLD, ZNF667, NID2, TMSB10, INPP1, RASGEF1B, SH3YL1, KRT8, ALDH3A2, TMEM254, ZFP36L1, ZNF777, RPS11, PLAAT4, KLHL21, CST6, N4BP1, TANC1, ROCK1, GRM7, KANK3, PRRC2B, CMIP, SF1, NCK2, GINS4, TEX14, DMRTA2, BTNL9, GAPVD1, KCTD11, PMP22, ZNFX1, RPL7L1, RNMT, SQSTM1, IL6ST, PCNT, TMEM80, GSTK1, VPS37B, CPPED1, ITGA5, MYH14, KRT82, LIMK1, AKAP8L, HECW2, MAP1LC3A, MBP, TRMT44, PLA2G7, G3BP2, ALPK1, CALCOCO1, RNF152, SMIM15, TBX1, AGK, FANCF, ZNF180, SLC36A4, LRP8, KCTD1, PLEKHA7, TMEM64, ADGRF3, ARL10, HUWE1, TBC1D22A, NHSL1, TMEM245, MED8, HAUS7, PWWP2B, TGFB2, PHRF1, QSOX1, KRT1, GSAP, TRAPPC13, WDR26, TXNDC16, COG8, TMEM126B, PAFAH1B1, TAF1D, ZNF704, POLE3, SLC30A1, PML, GPR157, ZMIZ1, TMEM60, G3BP1, CYBRD1, RTL6, LOXL1, CTNND1, PAM, CNTNAP5, EIF5, KRTAP8-1, MYO5A, EIF4ENIF1, GSE1, FLT1, KCNE3, IGF1R, GM2A, ZDHHC14, PRKX, RGL2, FSTL1, SCAF1, DUSP7, FANCE, ALDOA, SREBF1, ATOSA, SMTNL1, RERE, EGR3, MTOR, IKBIP, ATP8B2, PCBP2, MAP2K1, FAM120B, TMF1, COPA, OAZ1, TRPC5OS, BCL2L2, CHCHD6, CIB1, IFITM10, ERF, ANP32E, STRC, MYO18A, RDM1, KRTAP7-1, MANEA, PIGG, RPS6KA2, CALCR, ACTN4, HNRNPL, CRAT, EGR1, PEAK1, CNN1, KCMF1, TMC8, PPP1R9B, PPP2R1A, GYG1, LTBP2, PLEKHA2, CWC15, UBN1, PRPF40A, ZFP36, EFCAB14, SLC28A2, ODAM, GRID2IP, MON2, PRPF40B, TCEANC2, CDC50B, BNIP3, FREM3, RNF150, KDM4C, GBA2, KLHDC7A, CMAS, CDC42BPG, YWHAQ, FOS, SGTA, BATF2, GASK1A, UBE3A, PAPSS2, CCDC157, SAPCD1, IRF6, MYH9, KRTDAP, NUP42, RAI1, TXNRD1, IER2, CDK13, MYH11, KIF4A, SH3BGRL3, COL8A2, TMEM183A, JUN, ESCO1, UTRN, LRRTM1, YPEL3, TEAD4, SLC6A9, ADAMDEC1, MYH6, HSP90AB1, NKD2, MYO10, SLC25A11, TSC22D4, TTL, TGM6, MFHAS1, HNRNPAB, HTR1F, NAV2, TNRC18, KDM5A, KDM4B, SNED1, CCDC34, ITK, RBM6, COL5A1, LRTM3, RELCH, TMEM72, IQUB, RAB10, CRH, DCN, SLC49A4, DLX3, ZMYND8, MAGI2, MALSU1, ATP6V0D1, SHF, MICAL2, EDEM1, CLN8, COPE, LSM10, MATN3, TPR, SOX6, ATG2A, KIAA1191, TMEM175, MAGIX, MFGE8, STARD4, GMPR2, PRRT1, TMED3, AMPD1, PACS1, DLL1, TLE2, TAOK2, FBXL17, JMY, GLT6D1, SLC10A7, NOP53, INTS4, TARBP1, FLNB, CHKA, DENND2D, MYO6, TENT5B, MTREX, CALHM6, SREK1, STAT2, RASSF10, LMO4, SLC22A11, PIDD1, FEM1C, MX1, CADM1, METTL2A, HM13, NOM1, NAT14, CHIC1, SCARF2, RNF11, PPP1R13L, ACTG1, CD84, IVD, SERBP1, LRRCC1, LUZP1, RAMP2, VPS51, ZBTB38, EXPH5, TNC, USP54, LPCAT3, TBL3, CCDC117, VANGL1, MAP2K3, PTPRJ, SEMA6A, MRPL21, DEGS2, PPP1R18, MRPS35, AMDHD2, PKIB, ACER3, SIPA1, ANXA4, DENND4C, NUDT18, SUSD4, COG6, CACNG5, KPNA4, RWDD2B, ATP10A, CDK3, MAN2C1, ANKFY1, SAR1B, UFM1, PALM, KRT3, CCDC148, VAT1, CLDN1
